Source: Rummagene, which extracts columns of genes from supplementary tables. Genes are given as human symbols even where the study used another organism, and not in the table's order.

Genes (6): MAB21L3, DIO3, ACKR2, CENPX, DIO2, UBA7
Column: pone.0288265.pdf-3-Decile

Paper: PMC10335671
